Paper: PMC12800067 (part 2 of 6)
Source: Rummagene, which extracts columns of genes from supplementary tables. Genes are given as human symbols even where the study used another organism, and not in the table's order.

Column: 41467_2025_67154_MOESM2_ESM.xlsx-Supplementary_Data_5-Unnamed_1
Genes (1834): ABCA5 ABCB8 ABHD13 ABHD17B ABHD2 ABHD3 ABR ABRACL ABRAXAS1 ACAA2 ACACA ACAD11 ACAT2 ACD ACKR3 ACLY ACOT13 ACOT8 ACP2 ACSL1 ACSL6 ACTR1A ACVR2B ADA ADAMTS1 ADAMTS3 ADAMTS6 ADAMTS7 ADAR ADAT1 ADCK1 ADCYAP1R1 ADGRB3 ADGRL3 ADNP ADRM1 ADSS1 AEBP2 AGO1 AGPAT2 AGTRAP AHCYL1 AIMP2 AK4 AKAP8L AKR1A1 AKT2 ALCAM ALDH7A1 ALDOC ALKBH2 AMER2 AMOTL1 AMPH ANAPC15 ANAPC2 ANAPC7 ANGPT1 ANK2 ANKRD12 ANKRD13B ANKRD18B ANKRD29 ANKRD6 ANLN ANOS1 ANTXR2 ANXA5 AP1G1 AP2A2 AP3S2 APBB2 APC APCDD1 APEX1 APOLD1 APPBP2 APRT ARB2A AREL1 ARFGAP3 ARG2 ARGLU1 ARHGAP11A ARHGAP11B ARHGAP18 ARHGEF11 ARHGEF18 ARID3A ARID4A ARK2C ARL2 ARL4A ARL6IP1 ARL8A ARLN ARMCX1 ARMH4 ARPC1B ARPC3 ARRDC3 AS3MT ASAP2 ASB8 ASCL1 ASF1B ASGR1 ASL ASPM ASRGL1 ASTN1 ASXL3 ATF3 ATG13 ATG4D ATIC ATOX1 ATP11A ATP11C ATP2B1 ATP5MC2 ATP6V0A2 ATP6V0E2 ATP9A ATPSCKMT ATRNL1 ATXN7L1 AURKA AURKB AUTS2 AXIN2 AZI2 B2M B3GALNT2 BAG2 BAHD1 BAIAP2 BASP1 BAZ1A BBLN BCAR1 BCAT1 BCAT2 BCHE BCKDHB BCL7C BDH2 BEX1 BIRC5 BLM BLTP3B BLVRA BLVRB BMERB1 BMP2K BNIP3 BPHL BPNT2 BRD8 BSCL2 BTBD17 BTF3 BTG3 BUB1 BUB1B BUB3 BUD31 BZW2 C11orf58 C12orf57 C12orf76 C14orf132 C18orf32 C1GALT1C1 C1QTNF4 C1orf54 C2orf69 C5orf15 C8orf58 CABLES2 CACHD1 CACNA1A CACNG7 CADM1 CADPS2 CALD1 CALM2 CAMK1 CAMK2N1 CAPN2 CAPN7 CARF CARHSP1 CARMIL1 CASP8AP2 CASTOR2 CASZ1 CBR4 CBX6 CCDC102A CCDC107 CCDC144A CCDC148 CCDC152 CCDC18 CCDC25 CCDC30 CCDC57 CCDC80 CCDC88A CCDC88C CCDC91 CCN1 CCNA1 CCNA2 CCNB1 CCNB1IP1 CCNE1 CCNE2 CCNF CCSAP CCT7 CD24 CD46 CD47 CD63 CD82 CD83 CD9 CDC20 CDC25B CDC25C CDC27 CDC73 CDCA2 CDCA3 CDCA7 CDCA7L CDCA8 CDH2 CDH23 CDH8 CDK1 CDK2 CDK2AP2 CDK5RAP2 CDK7 CDKAL1 CDKL5 CDKN2C CDKN2D CDT1 CDYL CENPE CENPF CENPH CENPM CENPN CENPV CEP112 CEP128 CEP290 CEP295 CEP43 CEP55 CEP57L1 CERT1 CFAP263 CFAP276 CFAP68 CFAP92 CFAP97 CFDP1 CHAF1A CHAF1B CHCHD5 CHCHD6 CHEK1 CHEK2 CHLSN CHN1 CHRNA5 CHST11 CHST2 CIB1 CIP2A CITED1 CITED4 CKAP2 CKAP2L CKAP5 CKS1B CKS2 CLCN4 CLDN12 CLDND2 CLINT1 CLK4 CLSTN3 CLTB CLTC CLU CLVS2 CMC1 CMC2 CMTM7 CNDP2 CNFN CNKSR2 CNOT3 CNP CNTN2 COA1 COA6 COCH COIL COL4A1 COL4A2 COL4A5 COL4A6 COLGALT2 COMMD10 COMMD6 COMMD7 COMT COPRS COQ3 COTL1 COX20 COX6B1 COX7C CPE CPNE1 CPSF3 CPVL CRABP1 CRABP2 CRACD CRAT CREB3L4 CREG1 CRIP2 CRK CRMP1 CRNKL1 CROT CRYBG3 CSDE1 CSNK1E CSNK1G1 CSRP2 CST3 CSTF2 CTCF CTDSP2 CTNNA2 CTNNAL1 CTR9 CTSB CTSD CTTNBP2 CTU1 CYP26A1 CYP51A1 CYYR1 DAAM1 DACH1 DARS1 DARS2 DAZAP1 DBF4 DBP DCAKD DCBLD1 DCC DCK DCTN3 DCTN4 DCTN5 DCTPP1 DDAH2 DDB2 DDIT4 DDX17 DDX31 DDX39A DDX3Y DDX5 DENND1B DENND5A DEPDC1 DEPDC1B DERA DGKE DGUOK DHDDS DHRS1 DHRSX DHX15 DHX32 DHX38 DHX40 DIMT1 DIPK2A DLGAP4 DLGAP5 DLL3 DMAC2L DMAP1 DMBX1 DNAJB2 DNAJB9 DNAJC15 DNASE2 DNER DOCK3 DPF1 DPH5 DPPA4 DPY19L1 DPYSL2 DPYSL3 DPYSL5 DR1 DRAP1 DSCC1 DSEL DSG2 DSP DSTN DTWD2 DTX4 DTYMK DUSP18 DUSP3 DUSP4 DUSP5 DUSP6 DUT DYM DYNC1LI1 DYNC2LI1 DYNLT2B DYRK2 DZANK1 DZIP1L E2F1 E2F8 ECI1 ECT2 EDIL3 EEF1A2 EEF1AKMT2 EEF2 EFEMP1 EFNA4 EFNB2 EFS EGR1 EHBP1 EHD1 EIF1AY EIF2B3 EIF2D EIF3E EIF3I EIF3L EIF3M EIF4A1 EIF4EBP1 EIF4EBP3 ELAPOR2 ELAVL3 ELAVL4 ELK1 ELK4 ELMO1 ELOVL2 ELOVL4 ELOVL6 ELP6 EMC10 EMC4 EMID1 EML4 EMP2 EN1 EN2 ENO1 ENOPH1 ENPP2 ENSA EPB41 EPB41L3 EPB41L5 EPDR1 EPHA3 EPHA7 EPHB1 EPHB2 EPHB3 EPM2A EPOR EPS8L1 ERBB4 ERCC6L ERG28 ERICH1 ERP29 ERRFI1 ERV3-1 ESCO2 ESD ESYT1 ETNK1 ETV2 ETV4 ETV6 EVL EXOSC6 EXOSC7 F11R F2R FABP5 FABP7 FADS2 FAHD2B FAM110A FAM111B FAM114A1 FAM162A FAM181A FAM181B FAM20C FAM221A FAM241B FASTKD3 FAT3 FBL FBN1 FBN2 FBRS FBXL13 FBXL17 FBXO21 FBXO3 FBXO5 FBXW5 FCHO2 FDFT1 FDPS FERMT2 FGF12 FGF13 FGF17 FGF19 FGF8 FGF9 FGFBP3 FGFR2 FGFR3 FGFRL1 FHIP2B FHIT FKBP4 FKBP5 FKBP7 FLOT2 FLRT3 FNDC10 FNDC3A FNIP2 FOXA1 FOXB1 FOXM1 FOXN3 FOXO1 FOXP2 FOXRED1 FPGT FRAT2 FRG1 FRRS1L FSCN1 FSIP2 FUT9 FXYD6 FYN FZD2 FZD3 FZD7 FZR1 G2E3 G3BP2 GABPB1 GABRB3 GADD45A GADD45G GALNT10 GAMT GAP43 GAS2L3 GAS6 GATM GBE1 GBX2 GCHFR GCNT2 GDI2 GEMIN5 GFRA1 GINS2 GIPC1 GLB1L GLI1 GLI4 GLIPR2 GLRX5 GMPS GNAO1 GNAQ GNB4 GNG11 GNG12 GNG2 GNG5 GNL3 GOLT1B GOT1 GPAA1 GPANK1 GPAT4 GPATCH4 GPC2 GPR153 GPR161 GPS2 GPX3 GRAMD1B GREB1 GRID2 GRIN2A GRIP2 GSE1 GSN GSX1 GTF2E2 GTF2F2 GTF2H5 GTPBP3 GTSE1 GUCY1A2 GUSB GYS1 H1-10 H1-2 H1-3 H1-4 H1-5 H2AC11 H2AC12 H2AC15 H2AC17 H2AC20 H2AC21 H2AC4 H2AC6 H2AC8 H2AX H2BC15 H2BC18 H2BC4 H2BC5 H2BC7 H2BC8 H2BC9 H3-3A H3C10 H3C11 H3C2 H3C4 H3C6 H3C7 H3C8 H4C11 H4C15 H4C3 H4C4 H4C5 H4C8 H4C9 HABP4 HACD1 HACL2 HAGHL HAUS1 HAUS4 HBEGF HDAC11 HDAC2 HDAC9 HDGFL3 HEBP1 HECTD2 HECW2 HELLS HERPUD2 HES5 HEY2 HILPDA HJURP HK2 HLA-A HLA-B HLA-C HLA-E HMCES HMGA1 HMGB1 HMGN2 HMGN3 HMOX2 HNRNPA1 HNRNPA2B1 HNRNPF HNRNPH2 HNRNPUL2 HOMER3 HP1BP3 HPRT1 HS1BP3 HSCB HSDL1 HSDL2 HSP90AB1 HSP90B1 HSPA1A HSPB1 HSPD1 HSPE1 HUNK HYI ICA1 ID2 ID3 IDH2 IDS IFITM2 IFITM3 IFRD1 IFT27 IGBP1 IGDCC4 IGF1R IGF2BP2 IGF2BP3 IGFBP2 IGFLR1 IGSF9 IKBIP IKZF1 IL17RD IMMP2L INAFM1 INCENP ING3 INPP5B INTS15 INTS9 IPO4 IQCB1 IRAK1BP1 IRF2BP1 IRF2BP2 IRF2BPL IRX5 ISCA2 ITGAE IVNS1ABP JADE1 JAM3 JPT1 JUND JUP KANTR KATNA1 KCNG1 KCNJ6 KCNK10 KCNQ3 KCTD1 KHDRBS2 KHDRBS3 KIAA1549L KIF11 KIF14 KIF15 KIF18A KIF18B KIF1B KIF20A KIF20B KIF21A KIF22 KIF23 KIF26A KIF2C KIF3C KIF4A KIF5B KIFC1 KIRREL2 KIT KITLG KLF13 KLF6 KLF7 KLHL14 KMT5A KMT5B KMT5C KNL1 KNOP1 KPNA2 KPNB1 KRABD5 KREMEN1 LACTB LAMA1 LAPTM4A LBR LDHA LDHB LEF1 LENG8 LEPROT LETMD1 LGALSL LHFPL5 LIMCH1 LIMD2 LIN28A LIX1 LMAN2 LMBRD1 LMO1 LMO3 LNPK LOC122455342 LOC728392 LONRF1 LONRF2 LOX LOXL3 LRBA LRIF1 LRPAP1 LRRC10B LRRC20 LRRC4C LRRCC1 LRRFIP2 LRRN3 LSM2 LSM6 LTA4H LY6E LYPD6 LZTFL1 MAB21L1 MAB21L2 MACIR MACROH2A2 MAD2L1 MAF MAFG MAGED1 MAGI1 MAGI3 MAGOHB MALT1 MANBA MANEA MANEAL MAP1A MAP1B MAP1LC3A MAP2 MAP3K2 MAP3K8 MAP7 MAPDA MAPK1 MAPK11 MAPKAPK3 MAPKAPK5 MAPT MARCHF9 MARCKS MARS2 MASP1 MASTL MBD4 MBNL2 MCAM MCCC2 MCM10 MCM2 MCM3 MCM4 MCM5 MCM6 MCM7 MCRS1 MCU MDC1 MDH1 MDN1 MECOM MED13 MED18 MED21 MED23 MED29 MEF2C MEGF10 MEGF8 MEIOB MEIS2 MEIS3 MELK MEST METRN METTL1 METTL15 METTL9 MEX3B MFGE8 MFSD2A MGMT MIGA1 MIS18BP1 MIX23 MKI67 MKKS MLEC MLLT11 MMP16 MORN4 MPC1 MRPL10 MRPL27 MRPL30 MRPL34 MRPL43 MRPL52 MRPS15 MRS2 MSH6 MSI2 MSRB2 MSRB3 MSTO1 MSX1 MT2A MTAP MTCH1 MTG1 MTR MTUS1 MVB12B MVK MXD3 MXI1 MXRA8 MYBL1 MYBPC1 MYCL MYCN MYL6B MYO10 MYO1B NAA38 NAALAD2 NACA NADK2 NAGA NALF1 NAP1L1 NAPA NASP NAV1 NAV3 NAXE NBEA NCAN NCAPG NCAPH NCKAP5 NDC80 NDN NDNF NDST3 NDUFA3 NDUFA6 NDUFAF2 NDUFAF8 NDUFB4 NDUFS5 NEBL NECTIN1 NEDD9 NEFM NEK10 NEK2 NEK6 NEK9 NELFCD NELL2 NES NET1 NFIL3 NFYC NGFR NHERF2 NHSL1 NHSL3 NICOL1 NINL NIPSNAP1 NIPSNAP3A NKX2-2 NKX6-2 NLGN1 NME5 NNAT NOA1 NOL4L NOPCHAP1 NOTCH1 NPAS3 NPC2 NPM1 NPM3 NPTX1 NPY NQO1 NR2C2AP NR2F1 NR2F2 NR2F6 NRBP1 NREP NSG1 NSMCE1 NSUN5 NT5DC1 NT5DC2 NT5M NTAQ1 NTN1 NTRK2 NTRK3 NUCKS1 NUDT12 NUDT15 NUDT16 NUF2 NUMA1 NUP98 NUSAP1 NVL NXT1 OAF OAT OAZ2 OCEL1 ODF2 OFD1 OGG1 OIP5 OPA1 ORC1 ORMDL2 OS9 OSBP OSBPL1A OSBPL3 OTX1 OTX2 OXR1 P4HA1 PAAF1 PABPC1 PACC1 PACSIN3 PAF1 PAGR1 PAICS PAK3 PALM2AKAP2 PAM PARD6A PARP14 PARPBP PARVA PASK PAWR PAX5 PAX8 PBK PBX3 PBX4 PCBP4 PCDH17 PCDH18 PCDH19 PCDH7 PCDH9 PCDHB2 PCDHB5 PCDHGB6 PCED1A PCGF1 PCGF2 PCMT1 PCNT PCSK1 PCSK5 PDE1B PDE3A PDE5A PDE7A PDE9A PDPN PER1 PFDN2 PFDN4 PFKP PFN2 PGK1 PGM5 PHB2 PHC3 PHF19 PHF20L1 PHGDH PHKB PHLDB2 PHPT1 PIERCE1 PIERCE2 PIF1 PIGL PIGP PIGT PIGX PIK3C2B PIK3R3 PIM3 PIMREG PIP5K1B PITPNA PKDCC PKIB PKP4 PLCB1 PLCB4 PLCG2 PLD3 PLEKHA4 PLEKHG1 PLEKHG3 PLEKHG4B PLEKHH1 PLEKHH2 PLEKHO1 PLIN2 PLIN3 PLK1 PLP1 PLPPR3 PLXNC1 PMAIP1 PMF1 PMS1 PNKD PNMA1 POC1A POLB POLD1 POLD3 POLE POLH POLK POLR2J3 POLR2L POLR3D POMGNT2 POU2F1 POU3F2 POU3F4 PPA1 PPAN PPCDC PPFIA2 PPFIBP1 PPIL6 PPM1L PPP1CB PPP1R1A PPP1R35 PPP2R1B PPP2R3B PPP2R5A PPP2R5C PPP2R5D PPRC1 PRC1 PRCP PRDX1 PRDX4 PREX1 PRICKLE2 PRIMA1 PRKX PRMT1 PRMT8 PROM1 PROX1 PRPF40B PRR11 PRR36 PRR5 PRRT2 PRSS35 PRTFDC1 PRTG PRXL2A PSIP1 PSMC3 PSMD11 PSMD3 PSMD7 PSRC1 PSTK PTAR1 PTCD2 PTCH1 PTCHD1 PTK7 PTMA PTN PTPN11 PTPRM PTS PXK PYCR1 PYCR3 PYGB PYGO1 QKI RAB11B RAB22A RAB30 RAB32 RAB33A RAB3A RAB3IP RAB9B RACGAP1 RACK1 RAD21 RAD50 RAD51 RAD51B RAD51D RAI14 RALGAPA2 RALGDS RALGPS2 RANBP1 RANBP17 RANGAP1 RAP1B RASAL2 RASSF1 RBM24 RBM8A RBP1 RBPMS2 RBSN RCBTB2 RCL1 REEP4 RER1 RETREG2 REX1BD RFC4 RFTN2 RFX3 RFXANK RGS2 RGS20 RGS3 RHBDD3 RHEB RHNO1 RHOB RHOBTB3 RHPN2 RIMS1 RIOK2 RMDN1 RMI2 RNASEH2B RNASEH2C RND3 RNF115 RNF130 RNF152 RNF157 RNF175 RNF24 RNF40 RNPEP ROGDI RORA RPA2 RPA3 RPAIN RPGR RPL10 RPL11 RPL12 RPL15 RPL17 RPL19 RPL22L1 RPL23 RPL24 RPL3 RPL30 RPL31 RPL35 RPL36A RPL37A RPL38 RPL39 RPL39L RPL5 RPL6 RPL7A RPLP0 RPS11 RPS14 RPS17 RPS2 RPS20 RPS25 RPS27 RPS3 RPS4X RPS4Y1 RPS7 RPSA RRBP1 RRM1 RRP15 RSBN1L RSPO1 RSPO3 RTF1 RTKN2 RTL8B RTN4 RTN4RL2 RUNX1T1 S100A13 SAFB2 SALL1 SALL4 SAMD5 SAMTOR SAPCD1 SAPCD2 SAR1B SAT1 SCCPDH SCLT1 SCLY SCN3A SCRG1 SCRN1 SCUBE2 SDC2 SDHAF4 SEC11A SEC11C SEC23A SELENOK SEMA3C SEMA4B SEMA5B SEMA6A SENP6 SEPTIN3 SEPTIN7 SERF2 SERINC2 SERP1 SERP2 SERPING1 SERTAD1 SETBP1 SETD1A SETDB1 SEZ6L2 SF3B1 SFPQ SFRP1 SGF29 SGIP1 SGO1 SGO2 SHC3 SHCBP1 SHH SHMT2 SHROOM3 SKA1 SKA3 SKP2 SLC12A6 SLC16A10 SLC16A2 SLC16A4 SLC16A9 SLC1A5 SLC1A6 SLC25A26 SLC25A29 SLC25A3 SLC25A6 SLC29A3 SLC2A1 SLC35E1 SLC35G2 SLC38A1 SLC38A6 SLC39A3 SLC3A2 SLC44A1 SLC45A3 SLC4A2 SLC4A7 SLC4A8 SLC6A6 SLC7A11 SLCO3A1 SLMAP SMARCC1 SMARCD3 SMC2 SMC4 SMG6 SMIM7 SMOC1 SMTN SMYD5 SNAPIN SNCA SNCAIP SNN SNRNP48 SNRNP70 SNRPA SNRPD1 SNRPE SNRPF SNTB2 SNX2 SNX21 SNX3 SNX30 SNX7 SNX9 SOCS3 SORBS1 SORCS2 SOS2 SOX1 SOX11 SOX12 SOX13 SOX21 SOX3 SOX6 SP2 SP5 SP8 SP9 SPAG1 SPATA13 SPATA33 SPATS2L SPC24 SPC25 SPDL1 SPECC1 SPG21 SPINDOC SPMIP4 SPON1 SPPL3 SPRED1 SPRING1 SPRY1 SPRY2 SPSB4 SPTBN1 SRCAP SREK1 SRGAP1 SRGAP2 SRGAP2C SRM SRRM4 SSNA1 SSX2IP ST3GAL4 ST3GAL6 ST6GAL2 ST6GALNAC3 STAG1 STAM2 STARD13 STAT5B STC1 STC2 STIL STK17A STK26 STK32C STK33 STK35 STRAP STRBP SULF1 SURF1 SVIL SVIP SWT1 SYNGR1 SYP SYT1 SYT14 SYT17 SYT2 SYT4 SYT6 TAB2 TACC3 TAF10 TAFA4 TAGLN2 TAGLN3 TAL2 TANC1 TAOK3 TAPBP TAX1BP1 TBC1D1 TCEAL2 TCEAL3 TCF12 TCF7L1 TCF7L2 TCHP TCTN1 TEAD4 TEDC1 TENM2 TENM3 TENM4 TENT5A TESC TESMIN TFB1M TFDP1 TFDP2 TFPI2 TFPT THEM6 THYN1 TICRR TIMP1 TIMP3 TIPE1 TIPIN TJAP1 TKT TLE1 TLE3 TLE4 TLL1 TLN1 TMA16 TMBIM4 TMCO1 TMCO6 TMED10 TMED9 TMEFF1 TMEM106B TMEM132B TMEM141 TMEM151B TMEM164 TMEM168 TMEM169 TMEM198 TMEM209 TMEM213 TMEM258 TMEM259 TMEM263 TMEM38B TMEM39A TMEM45A TMEM64 TMEM65 TMEM70 TMEM87B TMPO TMSB10 TMSB15A TMTC1 TMTC2 TMX4 TNFAIP8 TNFRSF21 TNNI3 TNPO2 TNRC6C TOMM20 TOP1MT TOP2A TOX TOX2 TP53 TP53BP2 TP53I11 TP53I3 TP53INP1 TPI1 TPX2 TRABD2A TRABD2B TRAF4 TRAIP TRAM1 TRAP1 TRAPPC3 TRAPPC6A TRIB3 TRIM16 TRIM22 TRIM65 TRIM71 TRIM72 TRIOBP TRIP6 TRMT11 TRMT6 TROAP TRRAP TSC1 TSPAN11 TSPAN14 TSPAN17 TSPAN18 TSTD2 TTC1 TTC12 TTC3 TTC39C TTI1 TTK TTLL7 TTR TTYH1 TUBA1A TUBB3 TUBB4B TUBB6 TUT1 TXNDC15 TXNDC17 TXNDC9 TXNIP TYW5 UACA UBALD1 UBALD2 UBAP1 UBC UBE2C UBE2E3 UBE2H UBE2L6 UBE2R2 UBE2Z UBL7 UCHL3 UGP2 UHRF1 ULK2 UNG UPP1 UQCC6 UQCRH URB2 USP13 USP14 USP3 USP32 USP54 UVRAG UXT VAC14 VANGL1 VARS1 VASH1 VAT1 VAT1L VCAN VEGFA VEGFB VGLL3 VIM VKORC1 VPS29 VPS45 VSIG10 WASF3 WDFY2 WDHD1 WDPCP WDR41 WDR47 WEE1 WHAMM WLS WNT2B WNT3 WNT4 WNT7B WRAP53 WRN WSCD1 YDJC YKT6 YWHAB ZBTB16 ZC3H12C ZCCHC7 ZDHHC4 ZFAND3 ZFHX4 ZFP28 ZFP36 ZFP62 ZFPM2 ZGPAT ZIC1 ZIC4 ZIK1 ZKSCAN1 ZKSCAN7 ZMAT1 ZMYM1 ZMYM3 ZMYND19 ZNF184 ZNF22 ZNF232 ZNF25 ZNF280D ZNF302 ZNF326 ZNF367 ZNF397 ZNF420 ZNF423 ZNF43 ZNF430 ZNF431 ZNF433 ZNF443 ZNF462 ZNF491 ZNF503 ZNF506 ZNF511 ZNF532 ZNF558 ZNF562 ZNF573 ZNF580 ZNF593 ZNF649 ZNF695 ZNF696 ZNF717 ZNF726 ZNF730 ZNF738 ZNF76 ZNF766 ZNF771 ZNF785 ZNF823 ZNF836 ZNF85 ZNF880 ZNF91 ZNRF3 ZSCAN16 ZSCAN29 ZSWIM7 ZSWIM9 ZWINT ZYX

Column: 41467_2025_67154_MOESM2_ESM.xlsx-Supplementary_Data_5-NPC
Genes (2044): AAGAB AARS1 ABCA1 ABCA13 ABCA5 ABCB7 ABCC4 ABCD4 ABHD13 ABHD16A ABHD17B ABRACL ACAA1 ACAA2 ACBD6 ACKR3 ACO1 ACOT13 ACSL4 ACSL6 ACSS1 ACTB ACTMAP ACTR6 ACYP1 ADAM10 ADAMTS1 ADAMTS10 ADAMTS6 ADAMTS7 ADAMTSL1 ADCK1 ADCY3 ADCYAP1R1 ADD1 ADH5 ADM ADSL ADSS1 AEBP2 AGK AGPAT4 AHCYL1 AK4 AK7 AKAP1 AKAP5 AKAP8L AKR1A1 AKR1C1 AKR7A2 AKT2 ALDH7A1 ALG14 ALKBH2 ALYREF AMER2 AMIGO2 AMN1 AMOTL1 AMPH ANAPC15 ANGPT1 ANK2 ANKRD27 ANKRD29 ANKRD36C ANKRD37 ANKRD6 ANKS6 ANOS1 ANXA5 ANXA6 AP2M1 AP3S1 APAF1 APEX2 APMAP APOLD1 APPL2 ARF4 ARF5 ARFIP1 ARHGAP10 ARHGAP17 ARHGAP18 ARHGAP28 ARHGEF1 ARHGEF11 ARHGEF2 ARHGEF6 ARID3A ARID5B ARL10 ARL13B ARL2 ARL4A ARL5B ARLN ARMC1 ARMCX1 ARMCX2 ARMH4 ARRDC4 ARVCF ARX ASB18 ASCL1 ASH1L ASL ASPHD2 ASXL3 ATF3 ATG4B ATG7 ATIC ATN1 ATOSB ATOX1 ATP10D ATP1A2 ATP1B1 ATP2B1 ATP5F1A ATP5F1D ATP6V0A1 ATP6V1B2 ATP7A ATP8A1 ATP9A ATPAF1 ATXN10 ATXN2L ATXN7L3 AVEN AVIL AXIN2 B2M B3GALNT2 B3GALT5 BACH2 BAD BAG1 BAG2 BAMBI BARD1 BARHL2 BBS12 BCAP29 BCAS4 BCAT1 BCAT2 BCHE BCKDHB BCL2 BCL7A BCL7C BDH2 BEND7 BEX1 BFAR BHLHE22 BIRC5 BMI1 BMP5 BNIP1 BNIP3 BOLA1 BORA BPNT2 BRCA2 BRCC3 BRD10 BRD3 BRI3BP BRINP3 BTBD8 BTF3L4 BTG1 BTG2 BTRC C12orf75 C14orf132 C18orf32 C1QBP C1QTNF4 C1orf21 C1orf35 C1orf50 C1orf53 C1orf54 C22orf39 C2CD2 C2orf68 C2orf80 C3orf62 C5orf22 C6orf120 C6orf62 C9orf40 CA13 CA2 CACHD1 CACNA1A CACNA2D1 CACNG7 CALR CAMK1 CAMK1D CAMK2N1 CAMK2N2 CAP2 CAPN2 CAPNS1 CAPRIN1 CAPZA2 CAPZB CARF CARMIL1 CASK CASZ1 CBARP CCDC102B CCDC149 CCDC3 CCDC30 CCDC34 CCDC74A CCDC88C CCDC90B CCDC97 CCHCR1 CCN1 CCN2 CCNB1 CCNB1IP1 CCNB2 CCS CD24 CD320 CD47 CD55 CD63 CD70 CD74 CD81 CD9 CDC14A CDC14B CDC34 CDC42EP1 CDC42EP3 CDC73 CDCA5 CDH2 CDH8 CDK5 CDK6 CDK8 CDKL2 CDKN1A CDKN1C CDON CDR2 CDYL CEBPD CELF2 CELSR1 CELSR2 CENATAC CEND1 CENPC CENPH CENPM CENPV CEP126 CEP131 CEP162 CEP44 CEP68 CEP83 CERK CERS5 CES2 CFAP263 CFAP276 CFAP68 CFAP92 CFAP96 CHAMP1 CHCHD5 CHCHD6 CHD4 CHMP2B CHMP3 CHMP5 CHN1 CHST11 CIAO3 CIART CIB1 CIBAR1 CIBAR2 CIP2A CITED1 CLCN4 CLCN7 CLIC1 CLIP1 CLK1 CLK4 CLTB CLU CLUH CMTM3 CMTM7 CNFN CNKSR2 CNOT12 CNPPD1 CNPY1 CNTN1 CNTN2 CNTN3 COA1 COA3 COA7 COG6 COL11A1 COL26A1 COL2A1 COL4A1 COL4A2 COL4A5 COL4A6 COL9A1 COLGALT1 COLGALT2 COMMD3 COMTD1 COPS8 COQ10B CORO1C CORO2B COTL1 COX17 COX18 COX20 CPAMD8 CPAP CPE CPNE4 CPNE8 CPT1A CPVL CRABP1 CRACD CRADD CRB2 CREB3L4 CREB5 CREBRF CREG1 CRIM1 CRIP1 CRIP2 CRNKL1 CROT CRTAP CRYBA1 CRYGC CSDE1 CSGALNACT2 CSNK1E CSNK1G1 CSPG5 CSRP2 CST3 CTDSP1 CTDSP2 CTNNA2 CTNNB1 CTNND2 CTSD CTTNBP2 CUEDC1 CUTC CUX2 CWC22 CXCL14 CYB5B CYBA CYC1 CYCS CYP26B1 CYP46A1 CYP4V2 CYP51A1 CYP7B1 CYYR1 DAAM1 DACH1 DAP DAZAP1 DBI DBNDD2 DCAF1 DCAF15 DCAF5 DCAF6 DCAF7 DCC DCK DCP1A DCX DDAH2 DDHD1 DDHD2 DDI2 DDOST DDR1 DDT DDX17 DDX24 DDX3Y DEGS1 DEMA1 DENND11 DENND1B DENND5B DHCR24 DHCR7 DHFR DHRS4 DHX32 DHX9 DIP2C DIPK2A DIRAS1 DISP1 DIXDC1 DLGAP4 DMAP1 DMBX1 DMD DMPK DMTF1 DMTN DNAAF2 DNAH11 DNAH14 DNAH6 DNAI3 DNAJC12 DNAJC15 DNAJC8 DNALI1 DNER DNM3 DNMT3B DOC2B DOCK6 DOP1A DPPA4 DPY19L1 DPYSL2 DPYSL3 DPYSL4 DPYSL5 DRC10 DRC4 DSEL DSTN DUSP1 DUSP15 DUSP19 DUSP22 DUSP3 DUSP4 DUSP6 DUSP7 DYM DYNC1H1 DYNC2LI1 DYRK1A E2F6 EBF1 EBLN2 EBP ECHDC3 EDEM2 EDIL3 EEF1A2 EEF2KMT EEPD1 EFNA3 EFNB1 EFS EGF EGFL7 EGR1 EGR2 EIF1AY EIF1B EIF2D EIF3K EIF4EBP3 EIF5A ELAPOR1 ELAPOR2 ELAVL2 ELAVL3 ELAVL4 ELK4 ELMO1 ELMO2 ELMOD1 ELN ELOC ELOVL1 ELOVL2 EMB EMC10 EMC4 EMD EMID1 EMILIN3 EML4 EML5 EMP2 EMP3 EMSY EMX2 EN1 EN2 ENC1 ENDOD1 ENO1 ENOPH1 ENPP2 ENSA EPB41L3 EPB41L4B EPDR1 EPHA3 EPHA5 EPHA7 EPHB1 EPHB6 EPOR EPS8 EPS8L1 ERBB4 ERP29 ERRFI1 ERV3-1 ESRRG ETAA1 ETFB ETNK1 ETS1 ETS2 ETV1 ETV4 EVA1B EWSR1 EXOSC1 EXOSC5 EXOSC7 EYA4 EZH2 EZR F11R F2R F3 FABP5 FABP7 FAM107A FAM114A1 FAM124A FAM131B FAM13C FAM162A FAM171B FAM174C FAM181A FAM199X FAM20B FAM217B FAM227A FAM241B FAM43A FAM81A FANCF FANCM FARP1 FAT3 FAT4 FAXDC2 FBL FBLIM1 FBLN5 FBN2 FBXL13 FBXL17 FBXL19 FBXL7 FBXO17 FBXO2 FBXO21 FBXO3 FBXO33 FBXO7 FBXO9 FCHSD1 FEM1C FER FERMT2 FEZ2 FGF12 FGF13 FGF18 FGF19 FGF8 FGF9 FGFBP3 FGFR2 FGFR3 FGFRL1 FHIT FHL2 FIBP FIGN FIGNL2 FIP1L1 FIS1 FKBP9 FKBPL FKTN FLRT1 FLRT2 FN1 FNDC3A FOXA1 FOXB1 FOXD1 FOXJ1 FOXN3 FOXO1 FOXP1 FPGT FRA10AC1 FRAS1 FRAT2 FRRS1L FRY FSAF1 FSCN1 FSIP2 FSTL5 FTL FUCA1 FUT8 FUT9 FXYD5 FXYD7 FYN FZD2 FZD7 FZD9 G0S2 G3BP2 GAA GABBR1 GALNT10 GALNT12 GAMT GAP43 GAPDH GARIN5A GAS6 GAS7 GATC GATD1 GBX2 GCDH GCHFR GCLM GCNT2 GDF10 GDPD1 GEMIN2 GEMIN7 GFM1 GGA2 GGCT GGH GK GLB1 GLI3 GLIPR2 GLIS3 GLUD1 GLUL GMPS GNAI1 GNAO1 GNAQ GNAS GNB5 GNG11 GNG2 GNPDA1 GNPTAB GOLGA5 GOLGA7 GOLPH3L GOLT1B GPANK1 GPATCH4 GPC2 GPC4 GPC6 GPHRB GPI GPN2 GPR180 GPRC5C GPS2 GPX7 GPX8 GRAMD1A GRAMD1B GRAMD1C GREB1 GRIA2 GRID2 GRIN2A GRIN2D GRIP2 GRK5 GRPEL2 GSE1 GSN GSPT2 GSTCD GSTM3 GTF2E2 GTF2H1 GTF3C3 GTPBP4 GTSE1 GUCY1A2 GUSB GYPC GYS1 H2AC19 HACE1 HAS2 HAT1 HBEGF HCFC1R1 HDAC4 HDAC9 HDHD5 HECTD2 HECTD4 HEG1 HELLS HELZ HES1 HES5 HES6 HEY2 HHIP HIP1R HK2 HLA-A HLA-B HLA-C HMCES HMGA2 HMGB3 HMGN2 HMGN3 HNRNPA2B1 HNRNPD HNRNPH2 HNRNPK HNRNPM HNRNPU HOMER3 HPCAL1 HPRT1 HRC HRK HS3ST3B1 HS6ST1 HSD11B1L HSPA12A HSPB1 HUNK HYAL2 HYDIN HYI IBTK ICA1 ICMT ID1 ID3 IDH2 IDH3A IER5L IFI6 IFITM2 IFT27 IFT57 IFT74 IFTAP IGBP1 IGF1R IGFBP2 IGSF9B IKBIP IKZF2 IL17RD ILKAP IMMP2L IMMT IMPACT ING1 ING2 ING3 ING5 INO80 INPP5D INPP5F INSIG1 INTS14 INTU IQGAP2 IRAK1BP1 IRF1 IRF3 IRX5 ISCA1 ISOC2 ISYNA1 ITGB1 ITGB1BP1 ITM2A ITPR2 ITPRID2 ITPRIP ITSN1 IVNS1ABP JARID2 JKAMP JPH4 JPT1 KATNBL1 KCNG1 KCNH1 KCNJ6 KCNK10 KCNMA1 KCNMB3 KCNMB4 KCNQ3 KCNT2 KCTD10 KCTD6 KDM3A KDM5B KDM6B KHDRBS3 KHK KIAA0586 KIAA1586 KIAA1671 KIF1B KIF21A KIF27 KIF2C KIF5A KIRREL2 KIT KLF6 KLF7 KLHL13 KLHL14 KLHL27 KMT2D KNDC1 KPNA2 KPTN KRABD5 KTN1 LACTB2 LAMA1 LAMA4 LAMP1 LARGE1 LATS1 LBH LDB2 LDHA LDLR LDLRAD4 LEF1 LEPROTL1 LETMD1 LGALS1 LGI2 LGI4 LHPP LIG4 LIMA1 LITAF LMO1 LMO3 LMO4 LMX1B LNPK LOX LPAR6 LPGAT1 LRBA LRCH2 LRIG1 LRIG3 LRP1B LRP2BP LRP4 LRP5 LRR1 LRRC10B LRRC24 LRRC27 LRRC4C LRRC58 LRRC75A LRRC8B LRRC9 LRRCC1 LRRN3 LRRTM2 LRTM3 LSAMP LSM4 LSR LTA4H LTBP1 LUC7L3 LY6E LYPLA1 MAB21L1 MAB21L2 MACF1 MAF MAGED1 MAGEH1 MAGEL2 MALT1 MAN2A2 MANEA MANEAL MAP1A MAP1B MAP2 MAP2K6 MAP3K4 MAP3K9 MAP7 MAP9 MAPK11 MAPK15 MAPK8IP2 MAPKAPK3 MARCKS MARK4 MASP1 MAST3 MAT2B MBNL2 MCC MCF2L MCM4 MCM5 MCRIP1 MCTP1 MDGA1 MECOM MECR MEF2C MEGF10 MEGF9 MEIS2 MEIS3 MELK MEN1 MEST METRN METRNL METTL1 METTL26 METTL4 MEX3A MEX3B MFF MFSD2A MGME1 MGMT MGST1 MGST3 MIB1 MICAL3 MICOS10 MIDN MIER1 MKRN1 MLEC MLLT11 MMAB MMP16 MMP24OS MMRN1 MORC2 MOSPD3 MPG MPHOSPH9 MPI MPV17L MRI1 MRPL34 MRPS7 MSI2 MSL2 MSN MSRB2 MSRB3 MSX1 MT-ND5 MT2A MT3 MTA3 MTCL1 MTF1 MTF2 MTFP1 MTFR2 MTG1 MTHFS MTMR2 MTRES1 MTSS1 MTURN MTUS1 MTX2 MUSTN1 MXD4 MXI1 MXRA8 MYBPC1 MYL6 MYO1B MYO9A MYO9B MYT1 N4BP3 NAA35 NAA38 NAALADL2 NABP2 NADK2 NALF1 NANP NAPG NAV3 NAXE NBEA NCALD NCAM2 NCAN NCK2 NCKAP5 NCOA7 NCOR2 NCS1 NDNF NDST3 NDUFA11 NDUFAF8 NDUFB1 NDUFC1 NDUFS4 NDUFS5 NEBL NECAB2 NEDD9 NEFM NEK9 NELFCD NELL2 NENF NES NETO2 NEUROD4 NEXMIF NEXN NFATC4 NFIC NFKBIB NGEF NHS NHSL1 NHSL2 NHSL3 NICOL1 NINL NIPBL NIPSNAP1 NIPSNAP3A NKAIN2 NKAIN3 NKAIN4 NKAP NKD1 NKX2-2 NKX6-1 NKX6-2 NMB NME2 NMNAT2 NMU NNAT NOTCH3 NOTCH4 NPAS3 NPC2 NPM3 NPTX1 NPTXR NPY NQO2 NR2E1 NR2F1 NR2F6 NREP NRIP3 NRP2 NSG1 NSMCE1 NSMCE4A NSUN6 NT5C NTN1 NTN4 NTNG1 NTNG2 NTRK2 NTS NUCKS1 NUDT11 NUDT15 NUF2 NUTF2 NVL NXPE3 NYAP2 OARD1 OAZ2 OCEL1 OCIAD2 ODC1 OGFOD2 OGFOD3 OGG1 OLFM3 OLIG1 OMA1 OPRK1 OPTN OR5AU1 ORAI2 ORC1 ORC3 ORC5 OS9 OSBPL3 OSBPL6 OSGEP OTUD5 OTX1 OTX2 OXCT1 OXR1 P4HA1 P4HB PABPN1 PACC1 PACSIN3 PAG1 PAIP1 PALM2AKAP2 PAM PANX1 PARD3 PARD3B PARD6A PARK7 PARP14 PARVA PATJ PAX5 PAX8 PBX3 PCBD1 PCBP4 PCDH10 PCDH19 PCDHB10 PCDHB11 PCDHB2 PCDHB5 PCDHB9 PCDHGB6 PCGF2 PCK2 PCP4 PCSK1N PCSK2 PCSK4 PCSK5 PCSK6 PCYT1B PDE1A PDE3A PDE4D PDE7A PDE8A PDGFD PDGFRB PDHA1 PDIA3 PDIA5 PDK1 PDK4 PDPN PDZD4 PELI1 PELI2 PELO PENK PERP PEX10 PFAS PFDN2 PFKFB3 PFKL PFKP PFN2 PGAP3 PGK1 PGM1 PGM5 PGRMC2 PHACTR3 PHB1 PHF23 PHKB PHLDB1 PHLDB2 PHPT1 PHYH PIAS2 PIAS3 PIERCE2 PIGP PIM1 PIP5K1B PITRM1 PJA1 PKDCC PKIB PKM PKP2 PLAA PLAGL1 PLCB1 PLCB3 PLCD1 PLD3 PLEKHA5 PLEKHA6 PLEKHG1 PLEKHG4B PLEKHH1 PLEKHO1 PLIN2 PLK2 PLOD2 PLP1 PLPP3 PLPP5 PLPPR5 PLSCR1 PLXNB1 PLXNC1 PMAIP1 PMF1 PNKD PNMA1 PNMA6A PNN PNPLA4 PNPO POGLUT3 POLD2 POLE2 POLR1A POLR1G POLR1H POLR2E POLR2H POLR2J3 POLR2L POLR3E PON2 POR POTEF POTEI POU3F1 POU3F2 POU3F4 PPFIA2 PPHLN1 PPIA PPIB PPIC PPIL2 PPIL3 PPP1CB PPP1R14B PPP1R14C PPP1R17 PPP2R1B PPP2R3B PPP2R5B PPP4C PPP6R2 PQBP1 PRDM10 PRDM11 PRDM16 PRDM5 PRDM8 PRDX4 PRELID3A PREPL PREX1 PRH1 PRIMA1 PRKAB1 PRKAB2 PRKAR2A PRKCE PRKCZ PRKD2 PRKDC PRKG1 PROCA1 PROM1 PRP4K PRPF19 PRPS2 PRR13 PRR5 PRRC1 PRRG1 PRSS35 PRTFDC1 PRTG PRXL2A PRXL2B PSAT1 PSEN1 PSIP1 PSMC2 PSMC3 PSME3IP1 PSMG2 PTCH1 PTCH2 PTCHD1 PTGDS PTGFRN PTGR1 PTK7 PTN PTPRM PWWP3A PXDC1 PXMP2 PYGB PYGL PYROXD1 QKI QNG1 QTMAN R3HCC1 RAB11FIP1 RAB11FIP3 RAB11FIP4 RAB22A RAB2A RAB2B RAB30 RAB32 RAB33A RAB38 RAB3C RAB3IP RABGAP1 RAC3 RAD21 RAD50 RALGAPA2 RALGDS RALGPS2 RANBP17 RANGRF RAP1B RAP2B RAPGEF1 RASA4 RASAL2 RASD1 RASL10B RASSF10 RASSF2 RASSF4 RBBP8 RBKS RBM14 RBM24 RBM3 RBMS3 RBPJ RBPMS2 RCL1 RCN1 RCOR1 RELCH RENBP REV3L RFC2 RFT1 RFX1 RFX3 RFXANK RGMA RGMB RGS16 RGS2 RHBDF1 RHOBTB1 RHOBTB3 RHOH RHPN2 RIC3 RIC8B RIMKLA RIMS1 RIMS4 RIT2 RMND1 RMP24 RNASEH2B RND3 RNF111 RNF115 RNF130 RNF141 RNF145 RNF152 RNF157 RNF220 RNF24 RNF44 RNPEP ROBO1 ROBO2 ROPN1L ROR1 RORA RPAIN RPL39L RPL41 RPRML RPS15 RPS27L RRAGD RRBP1 RRM2B RSL24D1 RSPO1 RTL8B RUNX1T1 RUSC1 RUSC2 RUVBL1 RXRB S100A13 S1PR1 SAE1 SALL1 SALL4 SAMD5 SAT1 SATB1 SBF1 SCAMP5 SCOC SCRG1 SCRIB SCUBE2 SDC2 SDHAF4 SEC11C SEC61A1 SEMA3C SEMA5B SEMA6A SEMA6B SEMA6C SEMA6D SENP2 SEPHS2 SEPSECS SEPTIN3 SEPTIN4 SEPTIN6 SEPTIN7 SERF2 SERGEF SERPINE2 SERPINI1 SESN3 SETBP1 SETD3 SETD7 SEZ6L2 SFPQ SFRP1 SGIP1 SGK3 SGPL1 SH3PXD2B SHARPIN SHF SHH SHISA9 SHISAL1 SHMT1 SHOX2 SIL1 SIM2 SINHCAF SIX3 SLC16A10 SLC16A14 SLC16A2 SLC1A3 SLC22A23 SLC25A16 SLC25A37 SLC25A40 SLC26A2 SLC29A3 SLC2A1 SLC2A4RG SLC2A8 SLC35B2 SLC35B3 SLC35C1 SLC35D2 SLC35G2 SLC38A1 SLC3A1 SLC41A1 SLC44A5 SLC45A3 SLC46A1 SLC4A7 SLC4A8 SLC67A1 SLC6A1 SLC6A15 SLC6A8 SLC75A1 SLC7A11 SLC7A5 SLCO1C1 SLCO3A1 SLCO5A1 SLIT2 SMAD1 SMAD9 SMARCA4 SMC6 SMDT1 SMIM10L2A SMIM14 SMKR1 SMOC1 SMYD3 SNCA SNCAIP SNCG SNRNP27 SNRNP40 SNRPD3 SNRPN SNTA1 SNTG1 SNUPN SNW1 SNX2 SNX25 SNX3 SNX32 SNX7 SOCS4 SOHLH2 SORBS2 SOX11 SOX12 SOX13 SOX2 SOX3 SOX4 SOX6 SOX8 SP5 SP8 SP9 SPAG6 SPAG9 SPARC SPARCL1 SPATA13 SPATA7 SPATS2L SPECC1 SPG21 SPIN1 SPINDOC SPRED1 SPRED2 SPRING1 SPRY1 SPRY2 SPRY4 SPSB4 SPTSSA SQLE SREK1IP1 SRGAP1 SRGAP2C SRP68 SRPRA SRRM4 SRSF1 SRSF2 SRSF9 SRY SSH2 SSX2IP ST3GAL1 ST3GAL4 ST6GAL1 ST6GAL2 ST6GALNAC3 ST6GALNAC5 ST8SIA1 ST8SIA4 STAG1 STAMBPL1 STARD13 STARD3NL STARD4 STAT5B STC1 STC2 STK17A STK17B STK26 STK3 STK32A STK32C STK39 STMN3 STN1 STRA6 STX2 STXBP4 STXBP6 SUCO SULF2 SUMO3 SUN1 SUN2 SUPT20H SV2C SVIL SYCE1L SYCP2L SYNGR1 SYP SYS1 SYT1 SYT17 SYT2 SYT4 SYT7 SYTL2 TACR3 TADA2B TAF1B TAFA4 TAL2 TALDO1 TAPBP TASOR TATDN3 TBC1D7 TCEAL2 TCEAL3 TCEAL4 TCEAL5 TCEAL7 TCF4 TCF7L2 TCIM TCN2 TCTN1 TEAD3 TENM1 TENM2 TENM3 TENM4 TENT4B TENT5A TEX10 TFDP1 TFDP2 TFF3 TFG TFPI2 TFRC TGFBR1 THAP11 THSD4 THYN1 TICAM2 TIFA TIMM10 TIMM10B TIMM13 TIMP1 TK2 TKTL1 TLE1 TLE3 TLE4 TLE5 TLL1 TLL2 TM2D3 TMBIM4 TMED2 TMEFF1 TMEM106C TMEM109 TMEM132B TMEM14B TMEM150C TMEM161A TMEM167B TMEM168 TMEM169 TMEM18 TMEM190 TMEM203 TMEM209 TMEM230 TMEM256 TMEM260 TMEM35A TMEM38B TMEM39B TMEM44 TMEM50B TMEM52 TMEM59L TMEM63B TMEM94 TMSB10 TMSB15B TNFRSF10D TNFSF9 TNIK TNKS2 TNNI3 TNNT1 TNRC6C TOM1L1 TOMM20 TOMM34 TOP2A TOP2B TOX TOX2 TP53BP2 TP53I11 TP53INP1 TPI1 TPM1 TPM2 TPST1 TRAF4 TRAM1 TRH TRIB2 TRIM16 TRIM2 TRIM24 TRIM36 TRIM45 TRIM5 TRIM71 TRIO TRIP6 TRMT13 TRMT1L TRMT61A TROAP TRPC4 TRPM3 TRPS1 TRUB1 TSC22D3 TSC22D4 TSEN34 TSPAN18 TTC12 TTC3 TTC39B TTF1 TTLL4 TUBA1A TUBA1B TUBA1C TUBB3 TUBB4A TUBB6 TUBGCP2 TUSC1 TUSC3 TVP23C TXN TXNDC15 TXNIP TXNRD2 TYMS UBALD1 UBASH3B UBE2E3 UBE2J1 UBE2L6 UBE2Q2 UBE3D UBE4B UBXN4 UCHL1 UCKL1 UGCG ULK1 UNC79 UPP1 UQCC6 URM1 USP13 USP15 USP16 USP2 USP3 USP31 USP43 UST UTP20 UXT VAMP5 VAPA VASH2 VASN VAT1 VAT1L VAV2 VCAN VCL VGLL3 VKORC1 VPS37A VPS45 VRK2 VSIG10L2 VTA1 VWA1 VWC2 WARS2 WASF1 WBP2 WDFY2 WDHD1 WDR1 WDR45 WDR49 WDR5 WDR86 WEE1 WLS WNK1 WNK2 WNT2B WNT3 WNT4 WNT7B WSB1 WSCD1 WWP1 WWTR1 XPA XRCC4 YBEY YJU2 YJU2B YRDC YTHDF2 YWHAZ ZBED8L ZBTB18 ZBTB26 ZBTB41 ZBTB47 ZC2HC1A ZC3H12C ZC3H6 ZC3HAV1 ZCCHC7 ZDBF2 ZDHHC12 ZDHHC16 ZDHHC3 ZDHHC4 ZFHX2 ZFHX4 ZFP28 ZFP36L1 ZFP36L2 ZFP82 ZFPM2 ZFTA ZFYVE27 ZFYVE9 ZIC1 ZIC3 ZIC4 ZKSCAN1 ZKSCAN7 ZMAT1 ZMAT5 ZMIZ1 ZNF100 ZNF107 ZNF117 ZNF138 ZNF148 ZNF154 ZNF219 ZNF22 ZNF232 ZNF254 ZNF260 ZNF273 ZNF277 ZNF280B ZNF280D ZNF283 ZNF292 ZNF326 ZNF33B ZNF391 ZNF395 ZNF445 ZNF48 ZNF484 ZNF503 ZNF511 ZNF530 ZNF546 ZNF563 ZNF565 ZNF580 ZNF626 ZNF695 ZNF7 ZNF704 ZNF706 ZNF717 ZNF724 ZNF726 ZNF730 ZNF737 ZNF738 ZNF74 ZNF747 ZNF766 ZNF771 ZNF774 ZNF776 ZNF785 ZNF800 ZNF805 ZNF814 ZNF844 ZNF883 ZNF91 ZNRF3 ZSCAN18 ZWINT ZXDB ZYX
